Paper: PMC8122434
Source: Rummagene, which extracts columns of genes from supplementary tables. Genes are given as human symbols even where the study used another organism, and not in the table's order.

Column: cancers-13-02017.nxml--Gene_Symbol
Caption: cell lines: eight genes and six genes for the PL45 and HPAF-II cell lines (**Table 3**)  Upregulation of P53 signaling pathway-related genes in PL45 and HPAF-II cells following the treatment with CSE. Significantly different control and CS-treated PL45 and HPAF-II cells (FDR-adjusted q-value <0.05). Bold gene names are mutual for both cell lineslogFCSESN2CDKN1ABBC3CASP9PMAIP1TNFRSF10BSESN3CCNG2GADD45ASIAH1
Genes (10): SESN2, PMAIP1, CASP9, TNFRSF10B, CCNG2, BBC3, SESN3, SIAH1, CDKN1A, GADD45A
